Paper: PMC8437376 (part 2 of 14)
Source: Rummagene, which extracts columns of genes from supplementary tables. Genes are given as human symbols even where the study used another organism, and not in the table's order.

Column: NIHMS1737338-supplement-14.xlsx-4-Ensembl_Gene_ID
Caption: 8 gene and 55 isoform co-expression modules by analyzing the gene and isoform transcriptomes (**Tables S8**)
Genes (581): SLC11A1, NINJ1, NCF4, SLC44A2, MFSD2A, FBLN5, ADGRA2, SORBS3, SPP1, AREG, MOV10, SCARF1, EIF4EBP3, LAMA4, RXRA, C1RL, ASPN, SLC25A37, CEBPD, ITPR3, CDKN1A, FLI1, HSPG2, CD9, MYO1C, MECOM, C1QC, TCN2, SHMT1, SERPING1, ACTG2, CDC42EP5, TNIP1, VWF, MSR1, TIMP1, ITIH5, DEFA3, STK17B, MTMR11, DDIT3, LMNA, TRIM47, YBX3, HSPA12B, STC2, TPM2, TGFB1, CTDSP1, FAM162A, FOXS1, ACE, TMEM179B, TYROBP, COL20A1, OSCAR, POU2AF3, LDLRAD2, FCGR2A, RHCE, ACVRL1, FES, JAM2, C1R, SLC5A4, POLR2J2, SLCO4A1, A2M, TBX3, TRIM5, FCER1G, COL6A2, CD14, TMEM134, GPSM3, CIMAP1C, ADAMTSL2, TMEM109, FN1, SLC39A4, SLC2A1, GBP2, SQOR, TNFRSF1B, C4B, CCN4, ID1, SPI1, SIGLEC14, ABI3BP, VWA1, CH25H, FMNL3, ITM2A, TNFRSF10C, ORAI3, TRAF3IP2, TRAM2, TRIM38, TCAF2, TGFB3, EFEMP2, BLVRB, IL32, PERM1, MROH6, RASIP1, ARHGEF6, HLA-DRB1, CD72, FCN3, ERO1A, IL12A, CYYR1, RHOC, CD79B, SP100, SMIM1, HLA-E, CASP10, TMEM45A, WAS, COXFA4L2, PDLIM7, NFKB2, ANXA2, RHBDF2, TLCD2, ABHD4, FLT1, TYMP, NOTCH4, SMAD7, CD86, ARHGDIB, MYL12A, RNASE6, BST1, ADCY4, TMEM54, MICB, PLOD2, CXCL12, EFNA1, ABI3, EPB42, SIPA1, NEURL3, PHLDA3, RFESD, FERMT3, HCK, EVA1B, SERPINB6, PKN3, CD34, PGGHG, DPEP2, SOX18, HBA2, NECAP2, IL1B, KCNQ1, AKAP6, GAA, SRARP, AIF1, GPX3, HBM, PDGFB, HBB, ERG, CAV2, S100A12, BGN, IFITM1, EMCN, SH3TC1, GNG11, SRGN, SLC6A6, TEAD3, C19orf33, MYH9, POSTN, TCIRG1, ATP10A, PRPH2, GPR137B, PRDM1, UPB1, ADM, TICAM1, ADAM28, LY86, MYO1F, ID3, PLOD1, RGS10, GLMP, ACTA2, IGFBP3, CDA, ZNF366, PTPN6, TBL1X, APOL1, TP53I13, METTL25B, ACBD4, LAMB2, COL8A1, FSTL1, FSTL3, RNASE2, TMEM204, MAP2K3, OLFML2B, GYS1, ZP1, KCNMB1, TINAGL1, TM4SF1, RAB20, GSDMD, EEF1AKMT3, SLC16A3, PFKFB3, LOXL2, CMTM8, RNASET2, F3, ARSG, SERPINA1, P4HA2, FIBIN, CLIC3, COL4A1, BTNL9, CXCL3, HMGCL, HMX1, PRICKLE3, TFF3, PIK3IP1, SLC16A1, PDGFRB, C1QL1, MMRN2, VEGFA, PAPSS2, IL13RA1, ADSS1, IFITM2, TNFRSF12A, ADGRL4, SMOC2, DBX2, TAGLN, ENO1, HBA1, LYL1, SGK1, ARHGAP31, CXCL2, IRF7, SCIN, SLC25A43, COL6A3, APOBEC3D, GDF15, VSIG1, TCIM, ANG, SPAAR, OXER1, ICAM2, AEBP1, LTBR, RCSD1, TFPI2, LGALS9, LAMA5, LAMA2, TNFRSF10A, SORBS1, CD27, LRRC25, SPAG4, FGF11, PGK1, HLA-C, SLC2A4RG, ANXA5, IL4R, RNF135, S100A10, CXCL1, DIPK2B, ITIH2, SLC5A6, SERPINA3, IGFLR1, CD37, HLX, CDH5, HCST, ELK3, PPP1R13L, HSDL2, MYLK2, ITGB4, CCN1, RHD, TGM2, SHC1, FGD5, ANGPT2, SLC2A5, CA9, CD4, GGT5, IL4I1, EMILIN1, LTBP3, SMAD6, VSIG10, CD44, STAT3, H1-2, S100A11, MYCT1, HSD17B14, ACTN4, CLDN5, STX11, SLC39A14, KISS1R, EPO, PLAU, RASD1, C1QL4, VEGFB, CD300A, RCN3, BTK, ECE1, NRTN, COL6A1, HAAO, COL4A2, CPZ, RUNX1, BMP2, CLEC14A, CLEC1A, WIPI1, RBMS2, REEP4, LRP10, ATP8B3, ABCC9, ARHGEF15, HILPDA, CALHM5, FILIP1L, CAVIN2, LILRB4, MRPL17, SOX17, CSF1, TMEM255A, CLEC2B, IL17RC, GATA2, ADGRD1, CCN2, TRIM34, NOS3, CD58, EBI3, PLEK, PODXL, BCKDHB, RAC2, SULT1B1, CASTOR1, ITGA6, RHBDF1, HAVCR2, PDLIM2, RAB34, RTBDN, CXCL8, GUCY2D, MYADM, GPRC5A, MALL, SRPX2, SLC8B1, CLEC3B, TPI1, HAMP, FOS, LAMC3, ABHD14B, FCHSD1, FOSL1, TNFRSF6B, LAT2, TOR4A, SCARB1, BCAN, DOCK6, TMEM79, HLA-B, ADAM15, TMEM156, MAP1LC3B2, PLEKHH3, INPPL1, EML3, CYBA, CASP1, FMOD, NEK8, ADAMTSL4, PGM1, CASP4, TNFRSF1A, BCL3, MMP19, BNIP3, CSRNP1, GPR160, IRAK2, LSP1, LGALS1, BCL2A1, UNC93B1, ROBO4, DHRS3, ADIPOR1, MYOF, LAPTM5, GRN, CXCL16, SFRP4, SERPINE1, TCF15, COL5A1, CLIC5, MT1X, MAP3K8, THBD, SHC2, SLC4A1, OSMR, NR1H3, ANXA3, CLMB, TMIGD3, BSG, LRRC32, C1QB, COL1A1, DRAM1, ENG, CHRDL2, ALOX12B, ZFP36, ELN, COL18A1, AGTRAP, MGMT, ITGB2, SYDE1, QPCT, GASK1A, SELENOV, KANK3, STARD8, KLF4, DNAJC4, C1QA, VCL, CARD19, RRAS, ITGA11, ZNF404, TMC4, ATL3, PER1, PYGL, ICAM1, ATP1A4, MNMIP1, APOBEC3C, C7, PLAT, EIF3CL, EHD2, GADD45A, GIPC3, ITGA5, ADAP2, TRPM4, LRRTM3, EPSTI1, ZMYND15, SGSH, CHPF, LGALS3, SLC52A3, CA5B, GEM, KCNJ8, VWA2, RASSF7, PEA15, ARPC1B, ALOX5AP, GALNT18, RBM43, AOC3, CCL2, EMILIN3, EHD4, C5AR1, CAV1, CFI, KLF1, GAPDH, SLC6A8, FCGRT, SLC16A6, HMOX1, TRIP6, FOSB, ROBO3, FXYD5, SCARA3, INMT, F2RL3, RBPMS, APOLD1, PLCD1, ST6GALNAC1, MAP3K6, ARID5A, EMP1, GADD45B, TGFBI, NOD1, ARMS2, F13A1, INPP5D, CRIM1, TMPRSS9, APLN, A4GALT, FCGR3A, NCF1, SLC26A6, LAIR1, ITGA2B, HLA-A, KLF2, ESAM, HSD3B7, PEAR1, SOCS1, DNASE2, INS-IGF2, CD99, ANGPTL4, DNPEP, EMP2, TGFB1I1, NMUR1, MYO1G

Column: NIHMS1737338-supplement-14.xlsx-5-Gene_Symbol
Caption: 8 gene and 55 isoform co-expression modules by analyzing the gene and isoform transcriptomes (**Tables S8**)
Genes (205): EFHC2, DNAJB13, PACRG, SPATS1, CIMIP5, ARMC3, CFAP53, C14orf180, CFAP65, DRC7, CCKAR, C22orf15, CCDC170, CFAP61, SAXO4, CCDC89, LRTOMT, PROB1, CD36, DNAH6, DYNLT5, UBXN10, DNAAF8, ENKUR, NPHP1, SPAG8, CABCOCO1, SLC23A1, WDR38, WFDC3, DNAAF11, CATSPERD, DNAH7, CFAP251, FANK1, EFCAB12, ANKRD66, LRRC9, DNAI1, DCDC2, EFHB, CFAP74, FAM216B, STMND1, ANKDD1B, PIERCE1, DLEC1, TMEM232, DYNLRB2, ROPN1L, RIBC2, RIBC1, TSGA10IP, MDH1B, TTC29, CFAP58, EFCAB6, CFAP300, CFAP126, SAXO2, CCDC146, ODAD3, MAK, CFAP299, DNAI7, FLACC1, FBXO36, ZDHHC1, CFAP69, WDR49, EFHC1, CFAP144, DNAH2, HCRT, OXT, SPMIP6, AVP, TSNAXIP1, CASP8, RPGR, ZMYND12, NME9, CACNG6, CFAP43, CFAP73, DYDC2, NHLRC4, CFAP95, CD226, FAM81B, DNAH11, SPATA6L, CIBAR2, TSGA10, ECT2L, CFAP161, CNGA4, MEI4, DNAAF3, IFT46, ANXA1, CIMAP1B, AK8, DNAAF1, TEKT1, AK7, TTC12, FHAD1, HKDC1, RSPH4A, NPFF, KIF9, C6orf118, MYCBPAP, CFAP263, GALNS, DRC12, SPATA18, TTC34, DAW1, WDR93, SPATA4, MYLK3, MARVELD2, GRIN3B, CCDC39, CIMAP3, DNAH9, TMEM67, GAS2L2, C10orf105, SPA17, DNAI4, DRC2, ERICH6, CFAP57, HOATZ, CCDC78, MORN5, LRRC46, CFAP52, PLTP, SPAG1, LRRC71, CFAP90, FOXJ1, CFAP141, TEX26, TMEM231, PIH1D2, GLB1L, ODAD4, PPP1R42, CFAP45, CFAP210, TPPP3, LRP2BP, RSPH1, C10orf67, TEKT4, RGS22, PSENEN, DRC1, CFAP44, UBD, TRDN, FBXL13, RASSF9, CFAP77, CAPSL, SPAG6, LRRC23, IQCH, ZBBX, VWA3A, CCDC81, PMCH, RTL1, SLC47A2, CFAP107, PHEX, CCDC13, C1orf141, FMO3, GMPR, CIMIP2C, CLXN, MARCHF10, CFAP46, TMEM190, ZC2HC1C, NEK11, PRR29, CIMIP2B, TTLL10, EFCAB10, ODAD2, CAPS, LCA5L, ZMYND10, TNFRSF11B, CFAP276, ODAD1, NEK5, CFAP96

Column: NIHMS1737338-supplement-14.xlsx-5-Ensembl_Gene_ID
Caption: 8 gene and 55 isoform co-expression modules by analyzing the gene and isoform transcriptomes (**Tables S8**)
Genes (206): TTC12, DLEC1, AK7, DNAAF1, ODAD1, CFAP43, CASP8, CFAP73, DYNLRB2, CFAP263, EFCAB12, C6orf118, DNAAF8, TSGA10, CAPSL, CCDC81, DRC12, HCRT, KIF9, FBXL13, CFAP65, CNGA4, PHEX, DAW1, EFHC1, AVP, RPGR, TTC34, SAXO4, FOXJ1, RSPH1, MYLK3, TEX26, LRRC46, CLXN, CFAP46, TEKT1, FANK1, CFAP276, SLC47A2, SPAG8, CFAP126, WFDC3, NPFF, MARVELD2, WDR38, CFAP77, DNAH7, MORN5, CIMAP1B, PMCH, C1orf141, RTL1, CAPS, EFCAB10, PSENEN, DCDC2, ENKUR, DRC7, CCDC170, DYNLT5, SPATA18, ARMC3, CCDC13, PIH1D2, FHAD1, MYCBPAP, CACNG6, CFAP99, CIMAP3, NEK5, LCA5L, ODAD3, CFAP44, DRC1, TSGA10IP, WDR93, SAXO2, TTC29, TMEM232, DNAH6, CCDC89, TNFRSF11B, TSNAXIP1, ANKDD1B, TRDN, CCKAR, RIBC2, CFAP299, EFHB, UBXN10, CD226, GMPR, CFAP107, IQCH, KIAA2012, ECT2L, LRRC9, AK8, EFCAB6, MARCHF10, TMEM231, DNAH9, CFAP45, LRRC71, DNAH2, LRP2BP, CFAP57, ZDHHC1, CFAP161, CFAP53, ZMYND10, DNAAF11, C10orf105, IFT46, SPATA4, ROPN1L, PACRG, SPATS1, CFAP58, NHLRC4, FAM216B, SPMIP6, GALNS, CFAP52, CD36, RASSF9, SPATA6L, ODAD4, STMND1, CFAP210, ZBBX, ZMYND12, FAM81B, CCDC78, LRRC51, RIBC1, ODAD2, ZC2HC1C, NME9, CFAP74, DNAI1, ANKRD66, PPP1R42, CFAP144, CFAP300, EFHC2, LRRC23, FLACC1, MDH1B, GRIN3B, TPPP3, CFAP251, CIMIP2B, SPAG6, TTLL10, NEK11, SLC23A1, RSPH4A, MAK, CCDC146, PLTP, TMEM67, PRR29, DNAI4, SPA17, CFAP90, DNAH11, FMO3, CIBAR2, CIMIP2C, TMEM190, GLB1L, CATSPERD, DNAJB13, MEI4, PIERCE1, ANXA1, CFAP141, CABCOCO1, DYDC2, CFAP61, CFAP69, CFAP95, ERICH6, VWA3A, WDR49, SPAG1, TEKT4, NPHP1, FBXO36, UBD, C22orf15, DNAAF3, OXT, HKDC1, PROB1, CFAP96, CFAP206, HOATZ, C14orf180, C10orf67, CIMIP5, DNAI7, DRC2, RGS22

Column: NIHMS1737338-supplement-14.xlsx-6-Gene_Symbol
Caption: 8 gene and 55 isoform co-expression modules by analyzing the gene and isoform transcriptomes (**Tables S8**)
Genes (138): CA8, NCCRP1, CMTM7, MXRA8, TLL1, PRTG, HEY2, MAB21L1, SPATA6, TEX15, PIK3C2G, PXDNL, PDE1C, COL6A6, UNC5C, ESRRG, ALDH1A3, ZIC1, SMOC1, NGFR, TCEA3, INSM2, GALNT12, FREM2, MCC, WNT16, ANGPT1, EMP3, PDE11A, CYP26B1, COL28A1, EBF3, NABP1, PCSK9, SP5, SFMBT2, ESRRB, CLEC18B, LHX1, CYP26C1, LTC4S, SKOR1, GLI1, PDLIM3, LCAT, ANO1, C1QTNF3, TFAP2A, RUBCNL, TMEM255B, GRIK1, TMEM71, GREB1L, FREM1, TESMIN, FGFR4, MDFI, IRX2, NHLH1, SPNS2, KIF12, FZD10, FGF5, NPHS1, SCUBE2, CRB3, IRX1, PLPP4, GPC3, BTBD3, MSX2, IRX3, PLD5, IRAK3, HSD11B2, RORA, CCN4, WNT5A, PTF1A, RYR3, CA12, GDF10, ZIC2, HHAT, LHX5, PIRT, CRACR2B, ZNF385C, SLC16A4, COL21A1, CLEC18A, SLC12A4, HCAR2, C2CD4A, CRACR2A, PRPH, TRPC3, PXDC1, ZIC5, RBMS3, RBMS1, WNT11, SEMA3D, CLEC18C, SLITRK2, NEUROD1, CNPY1, LOXL4, CABP7, MYO7A, DIO3, LYPD1, SLC1A6, SPNS3, GFRA1, GLIPR2, HS3ST3A1, CERKL, MS4A8, CCDC80, KIRREL2, MIXL1, ARG1, PRL, AOX1, TMTC2, FLNC, CPNE8, DEPDC7, WWC2, EYA2, PTGER3, CORIN, PAX2, SPON2, SH3RF1, GRID2, HMCN2

Column: NIHMS1737338-supplement-14.xlsx-6-Ensembl_Gene_ID
Caption: 8 gene and 55 isoform co-expression modules by analyzing the gene and isoform transcriptomes (**Tables S8**)
Genes (136): COL21A1, TLL1, PIRT, RBMS3, CYP26C1, NGFR, PXDNL, TRPC3, IRAK3, CMTM7, LYPD1, DIO3, GFRA1, TMEM71, FLNC, PCSK9, TESMIN, HCAR2, RORA, SPON2, EMP3, PXDC1, NHLH1, PDE11A, PIK3C2G, FGF5, MXRA8, IRX1, GPC3, SP5, WNT16, MYO7A, ZIC1, ESRRB, GLI1, PTGER3, ANGPT1, SEMA3D, IRX2, INSM2, CLEC18C, GRIK1, SLC16A4, CA12, PLD5, IRX3, ZNF385C, TMEM255B, CLEC18B, TFAP2A, GALNT12, MDFI, KIF12, GREB1L, SPNS2, RYR3, SLC12A4, PDLIM3, SLITRK2, TCEA3, CRB3, SFMBT2, MAB21L1, FGFR4, C1QTNF3, PAX2, NCCRP1, GRID2, ESRRG, CA8, COL28A1, CORIN, CERKL, KIRREL2, CYP26B1, CCDC80, CABP7, SKOR1, SPATA6, C2CD4A, CRACR2A, SCUBE2, NABP1, TEX15, CPNE8, RBMS1, ALDH1A3, PDE1C, CLEC18A, PRL, ARG1, LTC4S, RUBCNL, PRTG, ANO1, WNT5A, COL6A6, LOC400499, SH3RF1, SMOC1, WWC2, CRACR2B, FREM1, HSD11B2, HHAT, LOXL4, WNT11, CNPY1, LCAT, SLC1A6, MS4A8, GLIPR2, HEY2, PLPP4, ZIC5, HS3ST3A1, AOX1, MSX2, BTBD3, EYA2, SPNS3, MIXL1, EBF3, PTF1A, ZIC2, LHX5, NPHS1, FREM2, TMTC2, MCC, PRPH, HMCN2, FZD10, NEUROD1, DEPDC7, UNC5C

Column: NIHMS1737338-supplement-14.xlsx-7-Gene_Symbol
Caption: 8 gene and 55 isoform co-expression modules by analyzing the gene and isoform transcriptomes (**Tables S8**)
Genes (53): ENPP1, KL, F5, SERPINF1, SLC16A10, RGS9BP, SLC13A4, TJP3, ST6GALNAC2, ABCA4, TTR, TMC5, SFRP5, SLC22A8, CCDC190, CLIC6, BMP4, RAB11FIP1, SOSTDC1, NWD1, RARRES2, UPK3B, RHOD, PRND, FCER2, PRAP1, ALDH3B1, ECRG4, WFIKKN2, SLC4A2, PLBD1, SLC2A12, CALCB, SOD3, COLEC11, CLDN4, COL8A2, SULF1, NFATC2, KRT8, SLC6A20, WNT1, C1QTNF5, FOLR1, MSX1, SLC16A12, KCNJ13, PRLR, SLC4A5, EXOC3L2, RBM47, CLDN3, SLC5A5

Column: NIHMS1737338-supplement-14.xlsx-7-Ensembl_Gene_ID
Caption: 8 gene and 55 isoform co-expression modules by analyzing the gene and isoform transcriptomes (**Tables S8**)
Genes (52): SLC22A8, MSX1, C1QTNF5, BMP4, SFRP5, TMC5, FCER2, RGS9BP, WFIKKN2, CCDC190, UPK3B, PRND, ALDH3B1, RARRES2, PRAP1, F5, CLDN4, WNT1, SLC16A10, SOD3, PRLR, NWD1, RHOD, KL, SLC4A5, TTR, CALCB, ST6GALNAC2, RBM47, SLC2A12, KCNJ13, CLDN3, SLC13A4, SLC6A20, CLIC6, PLBD1, SULF1, SOSTDC1, COL8A2, KRT8, SLC16A12, TJP3, SLC5A5, FOLR1, COLEC11, RAB11FIP1, SERPINF1, ECRG4, ENPP1, ABCA4, SLC4A2, NFATC2

Column: NIHMS1737338-supplement-7.xlsx-Table_S1-ensembl_gene_id; NIHMS1737338-supplement-7.xlsx-Table_S1-external_gene_name
Caption: between experimental and BrainSpan-derived values for these isoforms despite using independent samples for validation (**Table S1**)
Genes (32): F2R, TMEM200A, SLC2A1, LAMP2, TSC22D1, SNRPF, UBR4, CYP26A1, MRPL20, RPS27, MDGA1, HSP90AB1, POLR2A, ANGPTL2, GAP43, CALM2, FBXW7, PARP1, RAB11B, RBP1, ZMAT3, PLPPR1, TBCA, LAMTOR4, KCNB1, NR2F2, HINT1, MYL9, LDB1, GAMT, YBX1, RIPPLY2

Column: NIHMS1737338-supplement-2.xlsx-6-Gene_Symbol
Caption: 55 isoform co-expression modules by analyzing the gene and isoform transcriptomes (Tables S8 and **S9**)
Genes (1109): UROS, GLTP, SEPTIN7, SPACA6, TOM1L2, MYOT, DNHD1, NDUFAF3, TRIM59, MAP3K7, ITPRID2, KCNJ2, SPECC1, ZCCHC24, TRAK2, SEMA6A, NUPR1, RPS28, ZSCAN5A, SLC6A9, C12orf76, RTKN, CCL19, SGK2, EMC2, RALGPS1, PIGP, GOLGA8R, DUSP7, CPEB1, MAPRE2, MYH14, CNTN1, LDLRAP1, CRYL1, YJEFN3, PALLD, NFATC1, DRC11, SYTL2, TM7SF3, AMD1, GPR37, AGA, GREM1, CLASRP, BAIAP2, PDE8A, PRR5L, ABCF1, EPB41L2, TMEM79, BTBD16, CDK10, ACER3, WASHC3, CYP2J2, CCL5, PTPRCAP, DNAH17, ZNF638, PLLP, GPRC5B, HIP1, ABCC11, PTPDC1, HLA-DRA, TP53TG5, PSRC1, FKBP2, AZGP1, PLXDC1, GRAMD2B, PMP22, SSPN, VWA1, GLDN, RHOG, NRIP2, SRCIN1, CCDC9B, AMPD3, ACSM5, TMEM140, MGST1, S100A13, MYO15B, VEGFD, ACP7, ALAD, RNF141, CREB3L2, PEDS1, FXYD4, WFS1, ATP11A, CCDC78, NT5DC1, FBF1, ADAMTSL5, MYRF, DLC1, SCAMP4, LLGL1, FNTB, SLC6A12, ECPAS, CLPSL1, TJP2, TFEB, S100B, VRK2, PTPN6, CLCA4, CDK5RAP2, FARP2, MYH15, LMTK1, DEMA1, NEK7, NR3C2, PLD1, NKX6-2, PDE1C, SH3KBP1, SCARB1, CHADL, MAGED4, SP110, MAN2A1, SLCO3A1, JAKMIP1, CST7, CRYBB2, GLIPR2, EML2, STEAP1B, PREX1, NENF, CD22, DTNB, NKTR, GOLGA4, GLMP, CERS2, ADA, PSTK, GNG7, CLTA, GPD1, DRD5, COL16A1, CLDND1, ST18, NDRG2, APOL3, LCNL1, DYNC1LI2, RGL3, RAB29, TRIM56, H4C8, CYREN, CLIP4, LIPA, FCGR2B, LAYN, RAPGEF5, LCN12, GJC2, CPOX, ALG1, TESC, CD33, NDUFAF8, ENPP6, MXI1, NEK3, TMEM125, HEPN1, MYO9B, COL4A4, TRAK1, MRM1, DTNA, GFAP, TPP1, COL18A1, PLEKHF1, DPF3, CCP110, RAB11FIP5, FAHD2A, ARFGEF3, SLC25A53, EFNA1, RHCE, NXPE3, ALKAL2, RNASET2, QKI, PPP2R5C, FAXDC2, GPM6B, SYNGR2, XPO6, PPP1CA, N4BP2L2, DNAJB2, ADARB2, ERBB3, HSD17B3, TRPV3, ETNPPL, TLN2, SH3GLB2, SORBS1, DYSF, MYO1D, CRTAP, LDLRAD4, MARCHF1, PAQR6, MAN2A2, TARS3, MAP6D1, SYPL1, GABARAPL1, RFFL, NOMO1, PLEKHG3, FMO4, ERVW-1, ANAPC5, CRTC2, MCAM, PAAF1, KANK1, AAK1, KY, KIF13A, ITGAM, PAN2, ANK3, ENTREP1, P2RX7, MRPS7, LAS1L, PCSK6, PTGDS, ZNF727, ROM1, KIZ, CYTH3, HSPA2, CLUH, ARHGEF4, TALDO1, UBE2E1, CYP27A1, PXK, TAGLN, C21orf91, PNLDC1, ATP6V0A4, HIPK2, SLC26A9, CERS1, GOLGA8Q, WSCD2, TMEM258, ATAD3C, S100A1, RTL8C, SPG11, MYLK, GLUD2, SFT2D1, RHOU, KIAA0930, GCLC, MAP4, CCDC159, TPM4, GGTA1, IGSF11, CLEC9A, SMIM5, SPART, SETD9, NIPA1, ENOSF1, CHMP3, ATP2B4, PLEKHM1, CPM, TBC1D2, WHRN, HSD17B4, DOHH, TMEM235, ERMP1, TEN1, FAM178B, SP100, ARHGEF2, VWA5A, GATM, COG1, TRPM6, ADAM28, UBE2F, PCDH9, IPO13, ATXN1L, LPAR1, ACBD5, GIT2, BCO1, ZHX3, FOLH1, PBXIP1, RAP1GAP, SPX, DST, SLC2A8, PKP4, CAPN3, OLIG1, PPM1B, SLC20A2, SNX22, NFE2L1, ADIRF, TJAP1, THBS4, STAG3, KCNG3, ABCA6, PGAM5, LHPP, GPR78, TMEM144, LIPE, EYA4, ELAPOR2, DRC8, C6orf136, MAP3K5, MFAP3L, MTHFD1, SLC27A6, PAFAH2, PICALM, KCNH8, MOBP, NPC2, PEX5L, TMC8, TSR2, THEMIS2, ACSS1, SLC45A3, CGN, DEPTOR, AOPEP, SLC5A2, ACSBG1, TMEM151A, ENTPD6, CYB5R2, RAB40B, KLC1, ST8SIA3, CARNS1, GAD2, CRYBG3, ARHGEF10, JADE2, ZNF536, ADAMTS4, C4orf36, CHST6, PIANP, RENBP, MSRB2, UBA7, COL4A3, CBR1, PNCK, MICAL3, ACTN1, PLPP1, KANK4, GALNT6, ITGB2, DYNC1I2, EGLN2, KBTBD3, IGFN1, CXADR, FGF1, DPYD, USP46, HOGA1, SLC7A8, CD81, KICS2, SHC4, SELL, GPRC5C, KIF1C, KEL, HEPACAM, NKX2-8, TMEM94, MAP3K11, PACSIN3, ABHD1, MRO, ANO4, SPI1, ASIC3, UNC5B, SGCE, F8, SLC31A2, RNF130, CTSH, SPOCK3, UAP1L1, EVI2A, APLP1, INF2, NHERF2, ZNF831, TBC1D9B, BHMT2, RASSF2, BCO2, GATAD1, ARHGAP22, KIDINS220, ADAMTS14, ALCAM, SH3TC2, AP3B1, ANKRD52, FXR1, KCNIP2, PHLDB1, IP6K3, SLMAP, GNAO1, ABCA8, PI16, SYNE3, CFAP68, RASAL3, GATB, GPAT2, HTRA1, HPN, PIEZO1, C10orf90, CPS1, MVP, TPD52, PDE2A, BNIP2, IQCJ-SCHIP1, OTUD7B, MON2, TMEM98, XAF1, CHD1L, SH3D19, SMIM10, RNF220, TNS1, FRYL, PRUNE2, HPSE2, AKAP19, NCAM2, NIPAL3, ERMN, NLRP1, CA2, GIPR, SEC14L5, TMEM176A, GAS7, TPPP3, SYNJ2, FAM124A, TMPRSS5, SCRIB, NPPC, SLC39A11, ZFP57, CKMT2, TP53INP2, EML3, RTN4, SEMA4D, CMTM5, NEBL, FECH, CNTN2, MICALL2, GJB1, FBXO2, ELN, DLG1, MYO18A, PRKCD, PLAAT3, VTI1B, RASGRP3, RNF212, APOL6, NDUFS7, LPCAT4, SPEF1, RALGAPA1, FMNL2, TNFSF10, ITM2C, CD52, SAR1B, ZNF621, SHE, ATP5ME, UBE2Z, EPHX1, ZDHHC20, SIK3, TSC22D4, MITF, MVB12B, ENPP4, ANKRD18A, DOCK9, NRBP2, RECQL5, SAV1, DMGDH, PYGM, SAMD4A, SGMS1, IRAG1, MYL12B, ARHGEF37, CPQ, TRAPPC6A, ACSS2, ELMO1, ABCA2, GCDH, GLIPR1L2, LZTS2, LAP3, GSTM4, SSH3, COL9A3, PLP1, ACOX2, SDC2, SPATA2, MAP4K4, ITGB7, ACACB, TMEM165, HDAC11, COL9A2, SUN2, TMEM64, TMC7, AKAP3, SLC9A9, PTPRN, CSF1R, HLA-DOA, NINJ2, AQP1, PRKCQ, L3MBTL2, KCNK4, PPP1R3E, DHCR24, WNK1, CC2D1B, GPR62, FBXL16, DNAJC7, KRTAP5-9, FAM234A, MYO1E, GNAS, CTTN, AGFG2, RNH1, VAMP3, COA3, C3, JAKMIP3, TJP1, CPPED1, TSPAN15, USP40, SDS, APBB1, NCDN, CIPC, ZNF728, HHIP, SEPTIN10, DOCK10, SLC48A1, CYTH4, IQCK, PERP, DCTN1, CFL2, MINK1, SH3BGR, UGT8, FBXW4, RRBP1, KLHL32, CHN2, CDC14B, TTLL7, PAIP2B, HTATIP2, FYRD1, ANK2, HSD17B6, APOC2, BACE1, RAB4B, EVI2B, FICD, SIRT2, REEP3, SGK3, ICOSLG, NCAM1, DOCK1, CNDP2, ITPKB, NPC1, LPIN1, CFAP119, SPNS2, MACF1, ENPP2, CLN8, BSDC1, RGS3, PNPLA7, TMEM63A, ST6GALNAC6, ANXA4, ORC4, ZNF846, IFT88, MAP7, NOSIP, JAM3, SLC22A15, LARP6, NTN5, TF, CA14, SHROOM4, PLPP2, SEMA3B, CD82, IFI44L, GBP4, TRADD, NINJ1, FGFR3, PHYHD1, NFE2L2, MAG, HBS1L, CLYBL, ATP10B, TNS2, HHATL, SELPLG, RHBDD2, RASSF4, SFTPC, SLC4A2, TRPM2, LACC1, PDE6B, URB1, PRELP, TMCC2, MAOA, PTPRD, FMO5, SLCO2B1, PTPRH, TTC7B, FRMD4B, INSYN2B, TMEM229A, PKD1L2, ZNF676, BIN1, HLA-F, PSME3IP1, MR1, CHI3L1, KLRC4, MTUS1, GAB2, ANO7, BCAS1, MPDZ, DBF4B, CDH19, EIPR1, FXYD1, MICOS10, SS18, HADHB, SLCO1A2, RUFY3, MTR, RYR3, KCNN4, MAGT1, CRYAB, ECE2, DIXDC1, UNC13D, ANKH, EFHD1, TPD52L1, SLC44A1, TMTC2, LGR5, USP54, CTSO, APOD, LDB3, PLIN1, HAPLN2, QDPR, ZSWIM7, WIPF1, RIN2, RASAL1, FTCD, GAB1, CERCAM, TRPT1, PTP4A2, CLMN, GNLY, LACTB2, TDRD5, MOG, FGFR2, AKR1C3, TIMP2, ENDOD1, MAP7D1, TESK2, TRIM17, TCP11L2, AQP6, PLA2G6, SEPTIN4, BBX, MAP3K14, TATDN3, SLF2, NLN, CRADD, ENTPD5, THBS2, GGA1, PPFIA2, FNTA, CRIP1, PDHB, POU2AF1, SASH1, MYO5A, LIPC, DLG2, ARHGAP23, TMEM176B, PGR, FAM149B1, RIIAD1, SHROOM1, GAL3ST1, KLK6, STAT5A, FAM13C, KIF6, CYFIP2, POPDC1, ELOVL1, PPFIBP2, DNM2, NIPAL4, TMEM129, HLA-DMA, STAT2, SLC35D2, STARD3, ABCA7, DBNDD2, SLC12A2, PSTPIP1, ITGAX, TLN1, CNDP1, ADAM15, ASB1, MINDY1, COBL, PLEKHA1, ITGAV, CD9, PHYKPL, SYNM, SUSD3, CD55, FAF1, PSEN1, DGLUCY, ASPA, HIP1R, KLRC1, PRAM1, SSC5D, RERG, MAL, KLRC2, GALNT15, HLA-DMB, LIMCH1, GOLGA7, FNBP1, PPP4R4, GIMAP7, RHBDL2, TMCC3, MYOM1, LGI3, LILRB1, MAEA, TCFL5, EIF4G1, TSC22D3, MAPK3, NDUFS2, TGFB3, KIF13B, GM2A, ANKRD65, CSF1, STMN3, SLC13A3, SDC4, TPCN1, PRKCG, SECISBP2L, MOSPD2, ZNF488, CDC42EP1, AIF1L, SCD, STRN, PIEZO2, STX4, ZFYVE16, VSTM4, HLA-DPA1, ANLN, NADSYN1, PLXNB1, TRIM41, PLB1, AFMID, STXBP3, SDCCAG8, FEV, LST1, PTK2, MTMR10, CCDC13, MAPK4, SPTBN1, FGFR1OP2, PPIP5K1, TTLL11, NRSN1, JOSD2, PLEKHH1, CD74, PON1, ANGPTL2, CPO, CSRP1, FRA10AC1, POLR2F, FAM107B, NFASC, KCNJ10, SLC16A8, PNPLA2, TACSTD2, EDIL3, MYL5, ZBTB47, SAP18, MAPT, HLA-DPB1, MBP, KLHL2, DENND5A, BEST1, PIP4K2A, PTHLH, SRPK3, WDR59, PRRG1, PPP1R14A, TMEM278, ARPP21, PLXNB3, NLRC5, CAPN9, TTYH2, ZNF529, ATP8A1, GSN, APP, SLC38A10, IFIT2, CYGB, S1PR5, BHLHE41, DMRT2, TMCO4, SLC25A35, SOX10, RAPGEF3, FA2H, DOCK5, POLN, CTNNA3, TBC1D15, FXYD3, TAPBPL, PRKACB, CDH20, EEIG1, FERMT1, LGALS3BP, CDK18, RNF123, COL4A5, ANKS6, THNSL2, LAMP2, DAPK2, MID1IP1, KCNK17, NACC2, PPP2R2B, USP2, MT-CYB, SRRM1, TANC1, SELENOP, RBP4, PRIMA1, OMG, TRAF1, ANO8, RAP1GDS1, LAMP1, AHCYL2, CNTNAP4, STARD13, FYCO1, PSD3, AMPD2, KIAA1755, HOXD1, USH1C, EFCAB14, ERLN, GPATCH4, ACADVL, ARAP1, CYP4V2, SOX8, RNASE1, PLEKHB1, DAAM2, CYTH1, ERC1, CYBRD1, KLF16, LLGL2, SLAIN1, ANKRD40, NOL3, EFEMP1, PRCD, NHLRC3, LRP2, FHIT, ADORA1, STOM, PRPF38B, COLGALT2, PNKD, CX3CL1, RACGAP1, TNFAIP2, AHNAK, AIFM3, HCFC1R1, CLPTM1, TMEM139, ZBTB38, PRF1, MTURN, MBNL2, SGMS2, PINK1, RIN1, VGF, FAM3A, RNF13, TMBIM1, CNP, RFTN2, BLNK, CD8B2, FEZ1, AQP4, DEF6, SPTLC2, FBXO7, CORO7, CYP46A1, ACSL1, PDGFA, NAA38, TBC1D10C, PRODH, JTB, STAMBP, POC1B, SYTL4, ZNF333, TMC6, PADI2, KATNAL2, AMY2A, SREBF1, CLDN11, FGD2, ARAP2, NOTCH3, EME2, SLC5A11, ACOT7, RBP7, OPALIN, MYH7B, PLA2G4C, TMEM273, LANCL1, ANKS1B, PRR18, OSBPL1A, GPIHBP1, SVIP, ARHGEF1, FAHD2B, AGMO, KLHL33, LAMTOR1, SCAMP2, ATG4C, CREM, FABP6, SHISA4, SEPTIN8, PRKCSH, FLNB, FOXO4

Column: NIHMS1737338-supplement-2.xlsx-6-Ensembl_Gene_ID
Caption: 55 isoform co-expression modules by analyzing the gene and isoform transcriptomes (Tables S8 and **S9**)
Genes (1099): NIPAL4, PXK, FAHD2A, RAP1GDS1, ACACB, AQP6, ANKRD52, NPPC, FAM178B, KY, L3MBTL2, N4BP2L2, PCDH9, KCNK17, RALGPS1, KLRC1, FBXL16, SLC39A11, SDS, DRC11, NEK3, ZNF529, TRIM56, HHATL, SAMD4A, ARHGEF37, MAOA, DNHD1, RTN4, ENTREP1, CRTC2, FRA10AC1, ANO7, HPN, AGFG2, GPRC5B, SEMA3B, DBNDD2, PIEZO2, LHPP, SYNM, MYO1E, TSC22D3, SSH3, PIGP, BLNK, ZNF728, S100A1, ARHGEF4, SLC12A2, DRC8, CPO, DTNB, RRBP1, SPACA6, TP53INP2, DIXDC1, TPP1, NCAM2, CDK10, NKTR, PTPN6, TMEM63A, VAMP3, JOSD2, TBC1D2, MAP7, HLA-DPA1, SLC44A1, CSRP1, LGI3, KCNH8, HAPLN2, CHADL, PKP4, MAPT, SLC9A9, SOX8, SH3GLB2, HBS1L, IP6K3, MRO, NOL3, WNK1, AIF1L, S100B, MVB12B, MAGED4, CCDC159, ARHGEF1, GOLGA7, SLC2A8, C12orf76, UBE2Z, ARHGAP22, CORO7, NPC1, ABCA2, ATP8A1, TMEM98, AIFM3, BIN1, MAPRE2, NAA38, CD33, TARS3, SPTLC2, SLC31A2, LRP2, S100A13, PNPLA2, LIPE, CA14, TBC1D10C, RNH1, DNAJB2, SIK3, TAGLN, GSTM4, YJEFN3, FICD, AQP1, ADAMTS14, PTHLH, PPP1R14A, PRR18, DNAJC7, SYNGR2, ANO4, APP, PRR5L, GBP4, NR3C2, DGLUCY, RECQL5, TPM4, F8, PLEKHB1, AHCYL2, AMD1, RNF13, NADSYN1, RGS3, RAB4B, PAQR6, SLC5A11, LACC1, LACTB2, PIANP, TRIM59, CCDC9B, CTXND1, ANAPC5, ABCA6, PTPRCAP, CNTNAP4, KCNK4, IRAG1, KBTBD3, RGL3, CYFIP2, ANKS6, SLC20A2, CYTH4, ITM2C, TMEM139, ITPRID2, KIAA0930, SLF2, PLXDC1, ARAP2, CXADR, CRYBB2, RASSF4, NIPAL3, CYP2J2, TMBIM1, MID1IP1, ANKRD40, FAM234A, GALNT15, IGSF11, MYO18A, LANCL1, ERMN, LPIN1, MYO5A, DEPTOR, RNF220, MBNL2, TRAK1, MYH14, TPD52, SDCCAG8, GAB1, HDAC11, NRBP2, TATDN3, TPPP3, TPD52L1, CYTH1, FBXO2, FAM149B1, EFEMP1, TLN1, ARAP1, MGST1, PDHB, ALCAM, ASPA, EYA4, COBL, GIMAP7, PTPDC1, PSTK, TM7SF3, MAG, ATG4C, ACOX2, MAP4K4, GOLGA4, LIMCH1, PDE8A, BACE1, PADI2, ZNF333, VSTM4, PLEKHH1, PLXNB1, PSTPIP1, ADAM28, SETD9, ANKS1B, EDIL3, WDR59, TP53TG5, EPHX1, HLA-DMB, CYREN, PON1, ATP11A, PHYHD1, RACGAP1, TMEM258, ECE2, DST, WIPF1, GPRC5C, JAM3, MBP, SH3TC2, ICOSLG, LPCAT4, CPOX, TRPM6, SH3KBP1, PDE1C, DLG1, APBB1, GNLY, RERG, RAB11FIP5, SEPTIN8, CPM, MYH7B, THNSL2, MACF1, TCFL5, SGMS2, DEMA1, RASAL3, ZBTB38, ANXA4, AFMID, POU2AF1, NUPR1, KIAA1755, SLC13A3, DOHH, ANGPTL2, CFAP119, ITPKB, GPR37, IGFN1, ZFP57, CDH20, SSC5D, POLN, SHISA4, GCDH, TMEM151A, RBP4, SEPTIN7, CRTAP, OPALIN, CCP110, CYP4V2, GPR62, CBR1, H4C8, LCNL1, S1PR5, PRKCD, PI16, CPQ, TOM1L2, ZCCHC24, APLP1, GLIPR1L2, IPO13, STAT5A, SGK2, CD81, KIDINS220, FBXO7, NT5DC1, SRRM1, EVI2B, SPART, ADORA1, RBP7, EML3, AGA, PEX5L, SNX22, ATP10B, ETNPPL, ZNF831, FGF1, UGT8, NACC2, ERC1, TEN1, LAS1L, MRPS7, PACSIN3, ACER3, PRF1, ALG1, ACSS1, ACTN1, GREM1, LLGL1, TMCO4, LDB3, KIF1C, DCTN1, POLR2F, SPI1, KCNJ2, AQP4, HCFC1R1, SYNE3, PAAF1, SH3BGR, ST6GALNAC6, KIF6, GJC2, TNS2, KANK1, PPP2R2B, ATP2B4, MAP3K14, PNLDC1, SOX10, USP40, DYSF, CLPTM1, ZHX3, MFAP3L, CPEB1, PRKCSH, AMY2A, CNDP2, MSRB2, SLC4A2, MICOS10, SGK3, NOMO1, FGFR1OP2, LGALS3BP, CRYAB, TMC8, ACADVL, BCAS1, KIF13B, SLC48A1, TRPM2, ANLN, TRAF1, KIZ, CDC42EP1, CC2D1B, RNASE1, PHYKPL, DYNC1I2, HLA-DPB1, FLNB, RFTN2, CFL2, TMC7, LIPC, TTC7B, TMEM129, CD22, CNTN2, CD82, EGLN2, RAPGEF5, ARFGEF3, GATB, RNF212, PRRG1, RNF123, PRKCG, IFT88, PAN2, PDGFA, PICALM, LDLRAP1, SHROOM1, TCP11L2, SHE, PAIP2B, BNIP2, ZNF536, ALKAL2, GABARAPL1, TAPBPL, VTI1B, CYP27A1, HIPK2, PPP1R3E, GAD2, GNAO1, NEK7, TMCC2, UNC5B, MXI1, RASSF2, CDK5RAP2, KEL, BHLHE41, SP110, JAKMIP1, ADAMTSL5, ELN, PIEZO1, SAP18, PTP4A2, SAR1B, PPIP5K1, NPC2, KLRC2, MINDY1, TJP2, BAIAP2, ADAM15, TSPAN15, ANKRD18A, MTR, PRKACB, SMIM5, SUSD3, TNFAIP2, SLC16A8, GM2A, FMO4, HIP1R, UBE2F, ZDHHC20, MAL, DYNC1LI2, TMEM176B, RFFL, SPTBN1, DOCK5, ELMO1, NOTCH3, CCDC13, RIIAD1, LAMP1, APOC2, NDUFAF8, CERCAM, ERLN, FMO5, LPAR1, DHCR24, KLC1, GCLC, PGR, C10orf90, ZNF638, DTNA, PSRC1, SECISBP2L, BEST1, RHCE, PLIN1, PTK2, RYR3, LAYN, ZSCAN5A, RNASET2, ADIRF, ZSWIM7, RAP1GAP, COL9A3, CLDN11, ELAPOR2, KLHL2, ENPP6, PLA2G4C, TSR2, COL18A1, CYB5R2, MINK1, SEPTIN10, TMPRSS5, TNFSF10, CDH19, FYCO1, EFNA1, PLPP2, XPO6, RIN2, RENBP, GPM6B, CHD1L, PRODH, GLUD2, C6orf136, NFASC, SGCE, MTUS1, ZNF727, TMEM165, CDC14B, STMN3, PALLD, TLN2, CSF1, EME2, RHOG, MICALL2, TMEM176A, ZNF846, AMPD3, HPSE2, BCO2, MYOM1, PRCD, ORC4, STAMBP, GPATCH4, SEC14L5, MAN2A1, PRKCQ, ABHD1, POPDC1, AP3B1, PDE2A, HTRA1, SORBS1, CLUH, MCAM, ANKH, CREB3L2, NKX2-8, ACOT7, DOCK1, NENF, ENTPD5, ITGAM, JAKMIP3, ZNF676, CYP46A1, PREX1, ANK2, ACSS2, GGA1, MAEA, IFIT2, PRELP, CNTN1, GPD1, SLCO3A1, PPFIA2, MAP7D1, MAN2A2, CTTN, VGF, TBC1D15, NRIP2, FBXW4, STRN, SCAMP2, RALGAPA1, RTL8C, C4orf36, GOLGA8R, ACSM5, C21orf91, TMEM140, FERMT1, WHRN, NFE2L2, CRYBG3, TMEM64, TESK2, SH3D19, KANK4, COLGALT2, CERS1, AZGP1, KCNN4, TIMP2, USH1C, PDE6B, TMEM144, NDUFAF3, PLLP, ENOSF1, RTKN, COL4A3, P2RX7, SREBF1, SLC27A6, RNF130, NTN5, PLXNB3, TACSTD2, EIF4G1, PCSK6, URB1, STOM, SPEF1, SLC45A3, UROS, DENND5A, LIPA, SMIM10, NXPE3, ATXN1L, SEMA6A, ATAD3C, PPP2R5C, ASB1, USP2, MAP3K11, CTSH, PLEKHF1, CPS1, CYTH3, HEPACAM, IFI44L, RHBDD2, PRAM1, MYH15, PPM1B, REEP3, TRAK2, HLA-DOA, CDK18, RPS28, SFTPC, ATP5ME, FEV, CKMT2, TALDO1, ANO8, MYL5, NEBL, LILRB1, CD74, FNTB, SPG11, EPB41L2, PLD1, RAPGEF3, FOXO4, CAPN9, SLCO1A2, FKBP2, SYPL1, ZFYVE16, KICS2, PLEKHG3, EFCAB14, CRYL1, TMEM273, SCD, TRPV3, NCAM1, HADHB, CST7, SLCO2B1, TMEM79, PTGDS, FNBP1, SLC25A35, CCDC78, RHOU, PMP22, OLIG1, CARNS1, CLPSL1, DPF3, GIT2, PBXIP1, UBE2E1, BCO1, PTPRH, BTBD16, FGD2, DOCK10, HSD17B3, CIPC, PINK1, EFHD1, ST8SIA3, ITGB7, BBX, PERP, UNC13D, GPAT2, ADARB2, STAT2, VRK2, TTYH2, MPDZ, SIRT2, ZBTB47, RASAL1, MAP6D1, FABP6, MYL12B, MICAL3, FXR1, TMCC3, PPP1CA, CLMN, MYO9B, MAP3K5, SS18, MARCHF1, STAG3, HEPN1, MAGT1, MOG, GGTA1, FCGR2B, PLEKHA1, VEGFD, RHBDL2, SCAMP4, PPFIBP2, SASH1, TDRD5, HSD17B6, APOD, MYOT, EMC2, FAM107B, FAM3A, FRMD4B, PTPRN, SLC5A2, LCN12, SPATA2, MYRF, FAHD2B, SELENOP, RIN1, TSC22D4, CLASRP, NIPA1, CSF1R, SLC6A9, NOSIP, AKR1C3, GRAMD2B, GAS7, APOL6, OMG, WSCD2, MTHFD1, FAXDC2, TRADD, GLTP, QKI, HLA-DRA, ENPP4, DRD5, CLYBL, SLC22A15, EVI2A, RAB29, SRPK3, UBA7, CGN, SLC35D2, CD55, HOXD1, SDC2, DLG2, EEIG1, PIP4K2A, PSME3IP1, KLRC4, FAM13C, SYNJ2, SVIP, TGFB3, GLMP, USP46, COA3, ARHGEF10, FEZ1, KCNIP2, SGMS1, NHERF2, DAPK2, CD9, MYLK, PLA2G6, SYTL4, CLDND1, GPR78, PYGM, NDUFS7, COL4A5, CNDP1, POC1B, FECH, TTLL11, ABCA8, LMTK1, RUFY3, JADE2, XAF1, ABCF1, C3, ACSBG1, ATP6V0A4, KLF16, ERMP1, OSBPL1A, MAPK4, HIP1, CTNNA3, FGFR3, FTCD, SSPN, SELPLG, LAMP2, HLA-F, HSD17B4, PSEN1, SLC26A9, KLHL32, NFATC1, ACBD5, ENDOD1, ARHGEF2, MTMR10, JTB, TTLL7, FAM124A, NINJ2, GIPR, GOLGA8Q, CX3CL1, SLC6A12, CERS2, TMTC2, ROM1, NCDN, FARP2, KCNJ10, PAFAH2, GNAS, KLHL33, RAB40B, PNCK, ABCA7, SAV1, TMEM235, AKAP19, SEPTIN4, DLC1, SFT2D1, TMEM125, TESC, TJAP1, CRADD, HHIP, TMEM278, FHIT, PRIMA1, TRIM41, QDPR, PNPLA7, DMRT2, GFAP, DUSP7, TRPT1, ENTPD6, COL9A2, LAMTOR1, GLIPR2, INF2, AOPEP, COL16A1, FXYD1, VWA1, HTATIP2, TBC1D9B, SEMA4D, CPPED1, MTURN, SLC38A10, LLGL2, AAK1, TRIM17, CA2, GAL3ST1, AGMO, STARD13, CNP, MOBP, ELOVL1, PLAAT3, CLN8, COL4A4, LARP6, TRAPPC6A, LGR5, ACSL1, PLPP1, BSDC1, SLC7A8, TMEM94, SP100, CHST6, CLCA4, NDRG2, DNM2, CMTM5, SPECC1, SYTL2, GSN, THBS2, DBF4B, HOGA1, SPNS2, USP54, SPX, CHI3L1, CTSO, CLEC9A, ARPP21, MYO15B, MITF, GALNT6, MVP, AHNAK, DPYD, PHLDB1, GJB1, WFS1, DMGDH, KATNAL2, ERVW-1, KRTAP5-9, TMEM229A, ADGRE5, ACP7, SHC4, DAAM2, DOCK9, FRYL, FAF1, SLMAP, RASGRP3, SHROOM4, NHLRC3, PPP4R4, FXYD4, PRUNE2, KIF13A, PEDS1, AMPD2, STEAP1B, NLRC5, COG1, MAPK3, IQCK, STXBP3, FOLH1, LZTS2, VWA5A, SDC4, CD52, PNKD, CCL19, HSPA2, PRPF38B, PTPRD, UAP1L1, FNTA, HLA-DMA, MON2, ST18, BHMT2, ERBB3, SPOCK3, TMC6, THEMIS2, MYO1D, TPCN1, NFE2L1, SCARB1, ALAD, PGAM5, SELL, KCNG3, ECPAS, GLDN, SCRIB, SUN2, CREM, NLRP1, EIPR1, FA2H, ENPP2, CLTA, ITGAX, NKX6-2, DNAH17, PLP1, MAP3K7, LDLRAD4, EML2, TJP1, FBF1, TNS1, THBS4, ADA, PLEKHM1, GATM, NDUFS2, SLAIN1, TF, CFAP68, FGFR2, LST1, ANKRD65, PLB1, CYBRD1, TANC1, CAPN3, AKAP3, MR1, ZNF621, TFEB, GNG7, ASIC3, PKD1L2, WASHC3, GATAD1, FYRD1, CHMP3, ANK3, ADAMTS4, STARD3, MOSPD2, ITGB2, RNF141, STX4, FXYD3, NLN, LAP3, CLIP4, MAP4, CYGB, ABCC11, GAB2, INSYN2B, APOL3, PSD3, KLK6, FMNL2, NRSN1, CD8B2, NINJ1, ITGAV, DEF6
